Paper: PMC8863374
Gene lists read by software from the paper's tables and supplementary files (Rummagene). Names were converted to human gene symbols, whatever the organism studied; row order is not kept.

Column: main.nxml--Gene
Caption: after viral exposure, compared to mock inoculated NEs harvested at the same time point (**Table 2**)  Differential expression of antiviral genes from mock and virus inoculated explants 24 h and 48 h after inoculation (trial 2). Data is presented as mean relative expression ± SEM in brackets. Differentially expression of more than two folds in the NE are shown in bold. Descriptive statistics were used due to small group sizeCCL2CXCL10IFNB1IL28B (IFNL3)ISG15IFITM1IFITM3OASLOAS1EIF2AK2
Genes (9): CCL2, CXCL10, EIF2AK2, IFITM1, IFITM3, IFNB1, ISG15, OAS1, OASL
